Paper: PMC6592752
Source: Rummagene, which extracts columns of genes from supplementary tables. Genes are given as human symbols even where the study used another organism, and not in the table's order.

Column: v1.xml-Table_1-Gene_Symbol
Genes (20): ATP2C2, CIBAR2, COTL1, COX4I1, CRISPLD2, DNAAF1, EMC8, GINS2, GSE1, IRF8, KCNG4, KIAA0513, MBTPS1, MLYCD, OSGIN1, SLC38A8, TAF1C, USP10, WFDC1, ZDHHC7
